Paper: PMC12785687
Source: Rummagene, which extracts columns of genes from supplementary tables. Genes are given as human symbols even where the study used another organism, and not in the table's order.

Column: ijms-27-00064.nxml-Table_1-Target_Kinase
Genes (6): FGFR1 PDGFRB FGFR3 FGFR4 PDGFRA FGFR2
